Source: Rummagene, which extracts columns of genes from supplementary tables. Genes are given as human symbols even where the study used another organism, and not in the table's order.

Genes (95): ACOT9, ADK, AGRN, ANKRD54, ANO10, C11orf86, C3, CAV1, CD14, CIMAP1B, CMPK2, CMTR1, COXFA4L3, CPNE2, CYP4F3, DDX60, DDX60L, EIF2AK2, ELAPOR1, EPSTI1, FAM219A, FBXO39, FCHO1, GALR3, GSR, HERC5, HERC6, HES4, HSPH1, IDO1, IFI44, IFI44L, IFI6, IFIH1, IFIT1, IFIT1B, IFIT3, IFIT5, IFITM3, IFNB1, IRF9, ISG15, KIF27, MANSC1, MME, MOV10, MT2A, MX1, NAAA, NDUFB10, NR4A2, NTNG2, OAS1, OAS2, OAS3, OASL, OMG, OR10P1, PARP12, PARP14, PARP9, PLB1, PLBD1, PLSCR1, PNPT1, PPM1K, PTMA, RASA3, RIGI, RNF213, RSAD2, RTP4, RUBCNL, S100A12, SAMD9L, SERPING1, SLC11A1, SNTB1, SPATS2L, STAT2, STEAP4, SULT1B1, TAAR1, TIMM10, TNFAIP3, TNFAIP6, TRIM14, TRIM22, UBE2L6, UBQLNL, USP18, WLS, XAF1, ZCCHC2, ZNF474
Column: sph001182440st1.xlsx-Sheet1-Gene_assignment

Paper: PMC5750393
